Paper: PMC8333103 (part 2 of 2)
Source: Rummagene, which extracts columns of genes from supplementary tables. Genes are given as human symbols even where the study used another organism, and not in the table's order.

Column: 41467_2021_24836_MOESM8_ESM.xlsx-HumanTumorTypeAsso-Unnamed_54
Caption: somatic base substitutions and small indels per Mb callable CDS, in each of the **5**  Supplementary Data 5
Genes (12): ARHGAP21 ASXL3 CARD11 FAT4 KMT2D LRP1B MUC16 PCLO UBR4 USH2A ZFHX4 ZNF208

Column: 41467_2021_24836_MOESM8_ESM.xlsx-HumanTumorTypeAsso-Unnamed_63
Caption: somatic base substitutions and small indels per Mb callable CDS, in each of the **5**  Supplementary Data 5
Genes (8): ATRX COL6A3 LRP1B MUC16 NRAS SF3B1 TP53 TTN

Column: 41467_2021_24836_MOESM8_ESM.xlsx-HumanTumorTypeAsso-Unnamed_82
Caption: somatic base substitutions and small indels per Mb callable CDS, in each of the **5**  Supplementary Data 5
Genes (87): ABCA13 ABCC4 ADGRG4 ADGRV1 ANK3 APOB ASTN1 ASXL3 BDP1 CACNA2D1 CCDC178 CFTR CMYA5 COL11A1 COL19A1 COL22A1 CRACD CSMD1 CSMD2 CSMD3 DCHS2 DNAH11 DNAH5 DSCAM DUOX2 EPB41L3 EPPK1 FAM135B FAT1 FAT2 FAT3 FBN3 FLG FLT4 FREM2 FSCB GPR179 GRIK2 GRIN2A HMCN1 HRNR HSPG2 KDR LRP1B LRP2 LRRK2 MAGEC1 MGAM MTUS2 MUC16 MUC4 MUC5B MYH1 MYH14 MYO15A MYO18B MYO1F NCKAP5 NEB NF1 PCDH15 PDZD2 PIK3CA PKHD1 PLCG1 PLCH1 RGS7 RP1 RYR1 RYR2 RYR3 SALL1 SI SIGLEC9 SORL1 SPTA1 TACC2 TIAM1 TP53 TRIOBP TTN UNC13C UNC80 USH2A VCAN VPS13D XIRP2

Column: 41467_2021_24836_MOESM8_ESM.xlsx-HumanTumorTypeAsso-Unnamed_91
Caption: somatic base substitutions and small indels per Mb callable CDS, in each of the **5**  Supplementary Data 5
Genes (5): AHNAK2 DNAH5 LRP1B MUC5B PCLO

Column: 41467_2021_24836_MOESM6_ESM.xlsx-MutationSigLevelTumorType-Unnamed_2
Caption: as well as genes that are amplified or deleted, in each tumor (Supplementary Data **3**)  Supplementary Data 3
Genes (1019): A3GALT2 AADAT AAK1 AASDHPPT ABCA13 ABCA5 ABCC10 ABCC2 ABCD1 ABCD2 ABCD4 ABLIM1 ABRAXAS1 ACACB ACIN1 ACOT11 ACOT12 ACP5 ACTB ACTC1 ADA ADAM12 ADAM23 ADAMTS13 ADARB2 ADGRB1 ADGRB2 ADGRG4 ADGRL3 ADIPOR1 ADK ADM5 ADRA2B AFDN AFF3 AFG2A AFP AFTPH AGRN AGTR2 AKAP9 AKR1B1 AKT1 ALAD ALDH7A1 ALG12 ALKBH4 ALPK2 AMER3 ANAPC4 ANAPC5 ANGPT2 ANGPTL5 ANK2 ANK3 ANKH ANKRD33B ANKRD35 ANKRD9 ANKS1B AOAH APIP APOA5 APOB APOD ARFGEF3 ARHGAP20 ARHGAP42 ARHGAP45 ARHGEF28 ARHGEF40 ARHGEF5 ARID2 ARMCX4 ARRDC2 ARSB ASB15 ASCL3 ASH1L ASMTL ASXL1 ATAD2 ATG4B ATM ATP10B ATP2B4 ATP8A2 ATRX ATXN2 ATXN7L1 AXL BAIAP2L1 BCAM BDNF BEGAIN BIRC6 BLM BLZF1 BNC1 BOC BOD1L1 BPI BRAF BRF2 BRINP2 BRPF1 BRWD3 BSPRY BTN1A1 C3 C6 CA13 CACHD1 CACNA1D CACNA1E CACNA1F CACNA1I CACNA1S CACNA2D1 CALD1 CAMKK2 CARMIL2 CASP14 CASS4 CATSPERT CBY1 CCBE1 CCDC180 CCHCR1 CCND1 CCNT1 CD164 CD300H CD47 CD55 CDAN1 CDH11 CDH18 CDH22 CDH4 CDH7 CDH8 CDHR1 CDHR3 CDK19 CDKAL1 CDKN1A CDKN2C CEACAM20 CEL CELF5 CELSR1 CELSR2 CELSR3 CENPF CEP63 CEP68 CFAP251 CFAP54 CFAP61 CFAP74 CGAS CHD6 CHERP CHID1 CHRNB4 CIC CIMAP2 CLASP1 CLBA1 CLCN7 CLDN12 CLEC1B CLEC4G CLSTN2 CNIH3 CNKSR2 CNNM1 CNOT12 CNST CNTN1 CNTN3 CNTN6 CNTNAP4 CNTNAP5 COL21A1 COL27A1 COL3A1 COL6A1 COL6A5 COL9A1 COQ7 CORO2A COX18 CPLX1 CPQ CPXM1 CRB1 CREB3 CSF1R CSMD1 CSMD3 CSRNP3 CST11 CTH CTNNA2 CUL9 CWF19L2 CXCR3 CXCR4 CYLC2 CYLD CYP4F22 DAAM2 DAB1 DAO DAPK1 DCAF11 DCAF13 DCHS1 DCTN1 DCX DDX20 DDX3X DDX54 DEDD2 DENND2D DENND4B DENND5A DESI2 DGKI DHRS13 DHX38 DHX40 DIAPH1 DIAPH3 DISP1 DIXDC1 DKK1 DLEC1 DLG2 DLG5 DMD DNAAF11 DNAAF3 DNAH11 DNAH17 DNAH2 DNAH3 DNAH6 DNAH8 DNAI1 DOCK1 DOK6 DPAGT1 DPP10 DPYSL4 DPYSL5 DRC5 DRC8 DRGX DSC1 DSG1 DSTYK DTHD1 DUSP26 DUSP9 DVL1 DYDC2 DZIP3 E2F2 EFL1 EFNB3 ELAC2 ELMO1 ELOVL1 EML6 ENDOG ENKD1 ENTPD4 EOMES EPB42 EPHA2 EPHA7 EPHB1 EPHB2 EPHB6 ERBB2 ERBB4 ETV5 EVA1A EXD1 EXOC3L4 EXOC5 EXOC7 EXOSC3 EXPH5 EYA2 EYA3 EZR FAM184B FAM227A FARP1 FAS FAT1 FBLN2 FBXO17 FBXO25 FBXO6 FBXW7 FES FGFR1 FGFR3 FHOD3 FIBCD1 FILIP1 FKBP9 FLI1 FLNA FMNL2 FN1 FOXA3 FSD1 FSIP2 FTO FXR1 FYCO1 FZD5 FZD7 GABBR1 GABRQ GAK GAL3ST4 GAP43 GAS2 GAS6 GCSH GDF15 GEN1 GFRA1 GJD2 GLYATL3 GMFB GNB5 GNPDA2 GOLIM4 GORAB GP1BB GPATCH1 GPKOW GPM6A GPR137 GPR146 GPR37 GPSM2 GRAMD1B GRIA1 GRIK5 GRIN2B GRIN2C GRM1 GRM3 GRM5 GSC GSTCD GSTO1 GTF3C1 GUCY2F GUSB GYG1 HACD2 HAGH HAPLN3 HARS2 HCLS1 HDAC7 HEATR4 HECW2 HELZ HEPH HGF HGS HHEX HIPK1 HIRIP3 HIVEP3 HKDC1 HMCN1 HNF4G HNRNPL HOMER1 HS1BP3 HSD3B2 HSPB1 HSPG2 HTR4 HTT HYDIN IAPP ID4 IDH1 IGSF1 IGSF11 IGSF5 IGSF9B IL16 IL1RN IL22 INHBA INPP5D INTS2 INTS6L IP6K3 IPO7 IQCM IRS4 ITGA11 ITGA4 ITGA7 ITGA8 ITGAM ITGB3BP ITPRID1 ITSN2 JAG1 JAGN1 JPH3 KANK3 KANSL1 KANSL3 KARS1 KAT6B KAT8 KCNA10 KCND1 KCNH8 KCNJ4 KCNK3 KCNV2 KCTD8 KDR KIAA0930 KIAA1210 KIAA1549L KIF15 KIF21B KIF23 KIFC1 KLB KLC2 KLF12 KLHL1 KLHL14 KLHL2 KLHL26 KLHL32 KLHL4 KMT2A KMT2D KPNB1 KRAS KRT25 KRT26 KRT35 KRTAP16-1 KSR2 L1CAM L3MBTL1 LAMB4 LAMC2 LAMC3 LCK LCOR LDHC LDLR LEF1 LEPR LGALS12 LGI3 LGR4 LGR6 LINGO2 LIPA LMCD1 LMO4 LONRF3 LPIN1 LRAT LRATD1 LRBA LRP1 LRP2 LRRC2 LRRC25 LRRC4C LRRC71 LRRC8A LRRFIP2 LRRN4 LTBP1 LURAP1 LURAP1L LY6G6D MAGEL2 MAMLD1 MAP3K10 MAP3K19 MAP3K20 MAP4K2 MAP4K5 MAP7D1 MAP9 MARK1 MARVELD3 MAS1 MASTL MBD1 MCC MCF2 MDN1 ME1 MED12 MEGF6 MEGF8 MEI4 MELTF METTL16 METTL5 MFNG MGA MGAM2 MIP MIS18BP1 MKKS MLIP MMP12 MMP21 MOCOS MPP3 MRAP2 MRRF MTARC2 MTNR1B MTOR MUC20 MYB MYC MYCBP2 MYH13 MYH14 MYLK MYO18B MYO9A MYOM3 MZF1 N4BP2L2 NAA15 NALCN NAP1L3 NAV2 NBL1 NCF4 NCOR1 NCR3LG1 NEB NECTIN1 NEO1 NETO1 NF1 NFAT5 NFIX NGLY1 NHLRC1 NID1 NIM1K NIPSNAP3B NKX2-2 NKX6-2 NLRP14 NLRP8 NMI NOB1 NOL11 NONO NOTCH1 NPAS4 NPPA NR1H3 NRAS NRG1 NRIP1 NSD1 NSD2 NUP98 NWD2 OASL OCEL1 OGDHL OLFM3 OMG OR4K2 OR5AK2 OR5B2 OR5M3 OR8D1 OR9G4 OSGEP OTOGL OTUD7A P2RX7 P2RY10 PALMD PAMR1 PAQR5 PARK7 PARP14 PAX3 PBXIP1 PCDH10 PCDH15 PCDHA13 PCLO PCYT2 PDCD1 PDE4A PDE5A PDGFA PDGFRA PDZD2 PGAP1 PGBD1 PHC3 PHF3 PHLDB1 PHYH PIK3C3 PIK3CA PIK3CB PIK3R1 PITPNM2 PITX2 PKLR PLAGL2 PLCB1 PLCG1 PLCH2 PLEKHA6 PLEKHG1 PLEKHG4B PLPPR1 PLXNA4 PMEPA1 PNLDC1 PNPLA6 PNPLA8 POF1B POLA1 POLG POLR1B POMT1 POT1 POU3F4 PPARGC1A PPP1CA PPP1R10 PPP1R13B PPP1R37 PPP1R3C PPP4R3C PPP4R4 PPP6R3 PRELID1 PRKACA PRKCB PRKRA PRKX PRLR PROM1 PROX1 PRPS1L1 PRPSAP1 PRR12 PRR9 PRRC2C PRRG3 PRRT4 PRSS23 PRSS58 PRUNE2 PSMD3 PSPC1 PTAFR PTCHD4 PTEN PTGER2 PTGFRN PTK2B PTPN6 PTPRC PTPRF PTPRG PTPRJ PTPRZ1 PXDN PYGO2 QTRT2 RAB11FIP4 RAB17 RANBP17 RASAL3 RASGRF2 RASSF5 RB1 RBBP6 RBFOX1 RBM45 RBM47 RBM6 RBP4 RBPJL REC114 RFTN2 RFX6 RGS12 RGS6 RGS9 RHBDD1 RHBDF2 RHOA RIF1 RIMS2 RINT1 RNF213 ROBO3 RP1 RP1L1 RPH3AL RPL11 RPS6KA3 RRAGD RREB1 RSPH4A RSPH6A RTN1 RUSC2 RWDD2B RYBP RYK SACK1A SACK1B SALL2 SALL4 SATB1 SATB2 SAXO4 SBK3 SBNO2 SCART1 SCN2B SCN5A SCN7A SCN9A SCO2 SCRIB SCUBE1 SDCBP2 SDK2 SEMA3A SEMA3E SEMA6B SEPTIN10 SESN3 SETD1B SETD2 SF3B1 SH2D6 SH3PXD2A SHANK2 SHC4 SHROOM4 SI SIGLECL1 SIL1 SIM2 SKOR1 SLC12A7 SLC15A1 SLC16A8 SLC17A7 SLC17A8 SLC1A5 SLC1A7 SLC22A11 SLC22A14 SLC22A6 SLC22A8 SLC24A2 SLC25A25 SLC27A2 SLC35B3 SLC35D1 SLC35D2 SLC35E2B SLC35F4 SLC38A7 SLC4A10 SLC5A12 SLC5A9 SLC6A14 SLC6A2 SLC7A6 SLCO2B1 SLCO3A1 SLITRK2 SLITRK3 SLITRK4 SLTM SMAD4 SMARCB1 SMARCC2 SMC1A SMG5 SMG7 SMPDL3B SMPX SMYD3 SNTB2 SNTG2 SNX33 SOAT2 SORL1 SOWAHB SOX10 SPAG9 SPART SPATA17 SPEF2 SPEG SPG11 SPNS3 SPOCK3 SPTBN1 SPTBN2 SPTBN4 SRPRA SRRM4 SSBP1 SSX2IP ST18 ST6GALNAC5 ST6GALNAC6 STAG3 STAT2 STK36 STON1 STOX2 STRAP STX2 SULF1 SUSD4 SVOPL SYCE1L SYCE2 SYNE2 SYNE3 SYNGR1 SYNM SYT10 SYT13 SYT6 SYT7 SYT8 TAB1 TAF5L TAF7L TAP1 TARBP2 TARDBP TBC1D25 TBC1D32 TBP TBX21 TCEANC TCF19 TDRD1 TDRD6 TEAD4 TECPR1 TENM1 TENM4 TEPSIN TERT TFPI2 TGFBR2 TGM7 THBS4 THRAP3 THSD1 THSD7A TIFA TLE2 TLE3 TLR5 TM4SF5 TMC7 TMEM121 TMEM132B TMEM132C TMEM151B TMEM231 TMEM266 TMEM59L TMEM72 TMEM74 TMPRSS5 TNC TNFAIP2 TNPO1 TNS1 TNXB TP53 TPBG TPO TRABD2B TRAF3 TRAK1 TRANK1 TRIM22 TRIM25 TRIM58 TRIM77 TRIO TRIP10 TRPS1 TRRAP TSNARE1 TSPOAP1 TSTD1 TTBK2 TTC5 TTLL10 TTLL12 TTLL8 TTN TTYH2 TUBB6 TUBD1 TUBE1 TULP4 TXNRD1 UBAC1 UBE3C UBR1 UBXN7 UGGT1 UGGT2 UGT8 UNC13A UNC5C UNC5D UNC79 UNC80 USH2A USP38 USPL1 VAMP8 VIPR2 VMO1 VPS13C VPS4B VTI1B VWA5B1 VWA8 VWF WAPL WDFY2 WDR11 WDR17 WDR24 WDR25 WDR3 WDR47 WDR86 WDR90 WHAMM WSCD1 XK XPOT XRN2 YBX1 ZAP70 ZBED2 ZBTB46 ZC3H8 ZCCHC7 ZDHHC3 ZDHHC6 ZEB2 ZFHX4 ZFP3 ZFP62 ZKSCAN1 ZNF205 ZNF280D ZNF382 ZNF407 ZNF420 ZNF470 ZNF517 ZNF521 ZNF570 ZNF579 ZNF615 ZNF683 ZNF804A ZNF804B ZNRF3 ZP4 ZSWIM2

Column: 41467_2021_24836_MOESM6_ESM.xlsx-MutationSigLevelBreed-Unnamed_1
Caption: as well as genes that are amplified or deleted, in each tumor (Supplementary Data **3**)  Supplementary Data 3
Genes (51): ABCD4 ADGRV1 AGL AKT1 AMBP ARHGAP42 BET1 BRPF1 BSN CNKSR2 COL21A1 COPS3 CTH DIAPH3 EML6 ETNK1 ETV5 FAM184B GDPD2 GNB5 HMMR HSP90AA1 HSPA8 ITGAM KAT6B KDM5B KIF18A KMT2D KNOP1 KRAS LAMB2 LLGL2 LLPH MANBA MIIP NRIP1 PIK3CA PLEKHH1 RAN RBPJL RYR1 SATB1 SETD2 SP5 TBX21 TMPRSS5 TP53 TTN UNC80 XIRP2 ZNF792

Column: 41467_2021_24836_MOESM6_ESM.xlsx-CNASigLevelBreed-Unnamed_8
Caption: as well as genes that are amplified or deleted, in each tumor (Supplementary Data **3**)  Supplementary Data 3
Genes (1301): AADACL2 AADACL4 AAK1 AARS2 ABCA4 ABCA5 ABCC10 ABI2 ABI3BP ABLIM1 ACACA ACACB ACAD9 ACADS ACAP2 ACAT2 ACE ACO1 ACOT12 ACSF3 ACTN1 ACTN2 ACTR10 ACTR6 ACVR1C ADAM12 ADAM17 ADAM22 ADAMTS1 ADAMTS17 ADAMTS18 ADAMTS19 ADAMTS5 ADAMTS9 ADAMTSL1 ADCY2 ADCY5 ADCY8 ADGRA3 ADGRB1 ADGRE2 ADGRE5 ADGRG4 ADGRG6 ADGRV1 ADRA2C ADRB3 AEBP2 AFF2 AGL AGMAT AHCTF1 AHCYL2 AHRR AKAP11 AKAP9 ALDH1L2 ALS2 ALYREF ANAPC11 ANAPC5 ANGPT1 ANK1 ANK3 ANKRD17 ANKRD27 ANKRD33B ANKS1B ANXA13 AOAH AP2B1 AP3M2 AP4E1 APP ARB2A ARFGEF2 ARHGAP10 ARHGAP15 ARHGAP28 ARHGAP30 ARHGAP44 ARHGEF11 ARHGEF12 ARHGEF28 ARHGEF33 ARHGEF6 ARID4B ARIH1 ARMC3 ARMH3 ARPC5 ARPP21 ARRDC2 ASAP1 ASAP2 ASF1A ASTN1 ASXL1 ASZ1 ATAD2 ATF2 ATF6 ATG2B ATL1 ATOSA ATP10B ATP11A ATP13A4 ATP1A2 ATP2A2 ATP2B3 ATP2B4 ATP6V1D ATP9A ATP9B ATRN ATRNL1 AVPR1B B4GALT5 B4GALT6 BARX2 BCAN BCAR3 BCAS1 BCCIP BCL9L BCORL1 BCR BDH1 BEND6 BICRAL BLOC1S4 BLTP1 BLTP3A BMX BNC2 BOD1L1 BPIFB2 BRCA2 BRK1 BRMS1L BRWD1 BRWD3 BTAF1 BTG2 BTK BYSL C2CD2 C2CD5 C3 C5 C9 CA12 CACHD1 CACNA1D CACNA1F CACNA1S CACNA2D2 CACNB2 CALB1 CALR CAPN11 CAPRIN2 CARD14 CASD1 CASK CASQ1 CAST CATSPERD CBLB CCDC127 CCDC14 CCDC15 CCDC158 CCDC174 CCDC38 CCDC81 CCDC88C CCDC97 CCND3 CCNE2 CCNH CCR6 CCSER1 CCT2 CCT8 CD300LG CDC23 CDC27 CDC5L CDC73 CDH12 CDH19 CDH22 CDH4 CDH5 CDHR1 CDK13 CDK18 CDK19 CDKN1A CDKN2A CELSR3 CEMIP2 CENPE CEP20 CEP250 CERS6 CETN3 CFAP161 CFAP251 CFAP299 CFAP57 CFAP58 CGRRF1 CHAF1B CHD6 CHD7 CHD9 CHKA CHM CHMP1A CHRDL1 CHRNA1 CHRNA6 CHRNB3 CHRNB4 CHRNG CIT CLASP1 CLASP2 CLDN10 CLDN11 CLIC5 CLIP1 CLIP4 CLOCK CLPTM1L CLSTN1 CLSTN3 CNNM3 CNPY3 CNRIP1 CNST CNTN2 CNTNAP4 COA7 COL13A1 COL17A1 COL19A1 COL1A2 COL22A1 COL24A1 COL28A1 COL4A3 COL4A5 COLEC10 CPE CPED1 CPLANE1 CPNE5 CPNE8 CPSF1 CPSF6 CPVL CREB5 CRIP3 CRTAM CRYAA CS CSE1L CSMD1 CSMD3 CSNK1D CSTF2 CTC1 CTNNBL1 CTSE CUBN CUL4A CUL7 CUL9 CUTC CWF19L1 CWH43 CYBB CYLC2 CYP2E1 CYRIB DAAM2 DAB2 DACH2 DAPK1 DBN1 DCTN1 DDX50 DENND2A DENND2C DENND5B DGKH DHRSX DHX35 DHX8 DIABLO DIAPH3 DICER1 DIMT1 DIP2A DIP2C DIPK2B DIXDC1 DKC1 DKK4 DLEC1 DLG1 DLG2 DLG5 DLK2 DLX1 DLX2 DMBT1 DMD DMRTA1 DNAAF5 DNAH11 DNAH12 DNAH14 DNAH17 DNAH3 DNAH5 DNAH6 DNAH8 DNAJC11 DNAJC13 DNAJC21 DNM1 DNPH1 DOCK1 DOCK10 DOCK2 DOCK3 DOCK4 DOCK9 DOP1B DOT1L DPYS DPYSL2 DRAM1 DRC5 DSCC1 DSG1 DSN1 DSTYK DTHD1 DTNA DUSP21 DYNC1H1 DYNC1LI1 DYNC2H1 DYSF EAPP EBAG9 EBF3 EBI3 ECPAS EDEM2 EFCAB5 EFCAB8 EFHC2 EGF EIF2AK4 EIF2D EIF4G3 ELAVL2 ELK4 ELMO1 ELP3 EML3 EML5 EML6 EMSY ENAH ENOX2 ENPEP ENPP2 ENPP4 ENPP5 ENTPD6 ENY2 EP300 EPB41L3 EPC2 EPS15 ERBB4 ERBIN ERGIC1 ERICH2 ETNK2 EVA1B EVC2 EXD2 EYA2 EZH1 F5 FAF1 FAM168B FAM169A FAM20A FAM50A FANCA FAR1 FARP2 FAXDC2 FBLL1 FBN1 FBN3 FBXO3 FBXO32 FBXO47 FBXW7 FER1L6 FGD5 FHOD3 FKBP1A FLNA FLNC FMOD FNDC1 FNDC3A FNDC3B FOXK1 FOXP4 FPR2 FREM1 FREM2 FRMD4B FRRS1 FRS3 FRY FRYL FRZB FSIP2 FTSJ1 FUCA1 FXYD2 FYB1 FYB2 FYRD1 FZD3 FZD7 GAB3 GABRA2 GABRB3 GABRE GABRQ GABRR2 GAD1 GALNT13 GALNT14 GAN GARS1 GCG GCGR GDAP1L1 GDF9 GFRAL GGNBP2 GHSR GIGYF2 GIMAP1 GINS1 GINS2 GINS4 GIPR GLOD4 GLP1R GLRX3 GLS GLS2 GLYR1 GNL2 GNL3L GNMT GOLGA7 GOLT1A GORASP2 GPAT4 GPCPD1 GPHN GPN2 GPR137C GPR143 GPR155 GPR50 GPR88 GRAMD1B GRIK4 GRIN1 GRIN3A GRIP2 GRK5 GRM4 GSDME GSK3B GTF2I GTF3C1 GTPBP2 GUCA1A GUCA1B GUCY1B1 GUCY2D GUCY2F HADH HAND1 HAO2 HAS2 HAT1 HCFC1 HDAC4 HEATR5B HECTD4 HECW1 HELB HELZ HEPH HEPHL1 HGF HHLA1 HIC1 HIPK2 HLCS HMMR HNRNPLL HNRNPR HNRNPUL1 HOOK3 HOXD11 HPSE2 HRG HS1BP3 HSD17B12 HSF2BP HSP90AB1 HSPA4 HTATSF1 HTR2C HTR6 HTT HYCC2 HYDIN IFNA7 IFT56 IGF2BP2 IGF2BP3 IGSF8 IGSF9B IKBKB IKBKE IL13RA1 IL26 IL33 INO80 INSYN2A INTS6 IPO7 IPPK IQCF2 IQGAP1 IQGAP2 IRAK3 ITGA9 ITGAL ITGB8 ITGBL1 ITIH1 ITPR2 ITPR3 IWS1 IZUMO3 JAKMIP1 JAZF1 JMJD6 JPH1 KALRN KANK1 KANK2 KANK4 KASH5 KAT6A KATNAL1 KBTBD6 KCMF1 KCNH6 KCNH7 KCNIP3 KCNK15 KCNQ4 KCNT1 KCNV1 KCTD13 KDM2A KDM5A KHDRBS2 KHK KIF18A KIF21A KIF21B KIF24 KIF5B KIRREL1 KLC4 KLHDC3 KLHDC8A KLHL38 KLHL4 KLHL9 KNTC1 KRT80 KSR2 KYNU L3MBTL1 LAMA1 LAMA3 LAMA4 LAX1 LBP LCMT1 LDHC LEF1 LEKR1 LEMD1 LETMD1 LGALS9 LIMCH1 LMBRD1 LMNB1 LMTK2 LMX1B LONP2 LONRF2 LPIN3 LRFN2 LRGUK LRP1 LRP1B LRP2 LRP8 LRRC1 LRRC14B LRRC20 LRRC3 LRRC7 LRRC73 LRRN2 LSAMP LTBP1 LUC7L3 MACF1 MAD2L1BP MAGI1 MANEAL MAOA MAOB MAP2K2 MAP2K5 MAP3K13 MAP3K20 MAP3K3 MAP4K3 MAP4K4 MAP7D3 MAPRE2 MAPT MARK3 MAST2 MAT2A MATN2 MAVS MCF2 MCM3AP MCM4 MCM6 MDFI MDGA2 MDM4 MDN1 MEA1 MED12 MED12L MED13 MED20 MELTF MEP1A METAP1D MEX3B MGAM MGAM2 MICAL2 MICU1 MID1 MLC1 MLLT10 MLLT3 MLXIP MMAB MMACHC MMP9 MORC4 MPDZ MRC1 MROH2A MROH2B MRPL14 MRPL2 MRPL22 MRPL39 MRPS18A MRPS25 MRPS5 MTAP MTERF3 MTHFD2 MTMR9 MTPN MTX3 MUC13 MXRA8 MYBL1 MYBL2 MYBPC2 MYCBP2 MYH7 MYH8 MYH9 MYNN MYO19 MYO5A MYO7A MYOF MYT1 NAA25 NANS NAPB NARS1 NAV2 NAV3 NBAS NCAPG2 NCKAP5 NCOA3 NDEL1 NDRG3 NEB NEDD9 NEK9 NEMF NEO1 NEU1 NF1 NFASC NFATC3 NFYA NHLRC2 NICN1 NID2 NIPA1 NKX1-1 NLRP14 NOD1 NOL10 NOL4 NOLC1 NOTUM NPBWR1 NPHP4 NPLOC4 NRDE2 NRK NRXN1 NSF NSFL1C NSMCE2 NSUN5 NTAQ1 NTM NUAK2 NUCKS1 NUDCD1 NUP155 NUP160 NUP85 NUP98 NUS1 OBI1 OGT OLA1 OLFML2B OPTC OPTN OSER1 OTOG OTOGL OTULIN P3H1 PACSIN1 PAK2 PAPPA PAQR3 PARD3 PATJ PAX3 PAXBP1 PCBP3 PCCB PCDHA13 PCDHGC3 PCLO PCNT PCNX1 PCTP PCYT1A PDCD6 PDE4DIP PDE6B PDIA5 PDP1 PDPR PDXK PDZK1IP1 PEX6 PEX7 PFKL PGAP1 PHACTR3 PHACTR4 PHIP PHKA2 PHLPP2 PHTF2 PHYH PIGF PIGN PIK3AP1 PIK3C2B PIKFYVE PIP4K2A PIWIL2 PKHD1 PKHD1L1 PKNOX1 PLA2G10 PLA2G4A PLA2G7 PLCB4 PLCG2 PLEKHA5 PLEKHA6 PLEKHD1 PLEKHG4B PLRG1 PM20D1 PMS2 POLB POLH POLR1C PON2 POR PORCN PPARGC1A PPP1R10 PPP1R12A PPP1R15B PPP1R2C PPP2R5D PRDM10 PRDM15 PRDM16 PRDX1 PRDX6 PRELP PREX2 PRKCA PRKCQ PRKD1 PRKRA PRLHR PRPF38A PRPH2 PRTFDC1 PRTG PRUNE2 PRXL2C PSD3 PSMA3 PSMA6 PSMD12 PSMD4 PSMG1 PTCRA PTDSS1 PTK7 PTPN14 PTPRA PTPRC PTPRD PTPRE PTPRM PTPRN PTPRN2 PTPRT PTPRZ1 PUM1 PYGB QRICH2 RAB24 RAB29 RAB33B RAB7B RAD51 RAD52 RALGAPA1 RALGAPA2 RALGAPB RANBP17 RASAL3 RASSF5 RB1 RBBP5 RBM12 RBM28 RBMX RBPJ RCAN1 RDH11 RECK RECQL5 REL REN RERE REXO5 RGS22 RGS7 RHEB RHEX RHOBTB3 RHOV RHPN2 RIC8B RILPL2 RIMS2 RIOK2 RIOX1 RIPK1 RIPOR3 RNF103 RNF114 RNF139 RNF17 RNF170 RNF8 ROBO1 RPH3A RPN2 RPRD1A RPS6KA5 RRP1B RRP36 RSPH1 RSPH9 RSRC1 RSRC2 RSU1 RTF2 RUBCN RUFY4 RUNDC3A RUNDC3B RUNX2 RYR1 RYR2 RYR3 S1PR1 SACK1A SACM1L SAP30BP SASH3 SATB2 SAV1 SC5D SCAF4 SCARA3 SCARA5 SCARB2 SCMH1 SCN1A SCN3A SCN7A SCUBE1 SDHA SDK1 SEC23IP SEC31A SECISBP2 SEL1L2 SELENOT SEMA5A SENP2 SEPHS1 SESTD1 SETD2 SETD4 SETD5 SEZ6L2 SF3B1 SFRP1 SFRP4 SGCE SH3RF2 SHQ1 SIN3A SKIL SLA2 SLC12A2 SLC12A5 SLC12A8 SLC13A1 SLC14A2 SLC1A7 SLC20A2 SLC22A2 SLC24A5 SLC25A12 SLC25A27 SLC26A9 SLC29A1 SLC29A4 SLC30A8 SLC35B2 SLC35F4 SLC36A2 SLC37A2 SLC38A10 SLC41A1 SLC44A3 SLC49A4 SLC4A1AP SLC51A SLC52A3 SLC5A4 SLC60A1 SLC6A1 SLC9A3 SLC9A7 SLIT3 SMAD2 SMAP1 SMAP2 SMARCC1 SMG1 SMIM19 SNAP47 SNRPA1 SNX14 SNX31 SOAT1 SORBS1 SORL1 SORT1 SOX13 SP140 SPAG16 SPAG9 SPATA18 SPATS1 SPECC1 SPEF2 SPG7 SPINDOC SQLE SRBD1 SRF SRPX2 SRSF10 SRSF2 SRSF9 SSBP2 SSH2 ST13 STAB2 STAG2 STARD7 STK31 STPG2 STPG4 STUM STX3 STXBP5L SULF2 SUPT16H SUPT3H SVEP1 SYBU SYNE1 SYNE2 SYNJ1 SYNJ2 SYS1 SYT10 TACR3 TAF15 TAF1B TAF7L TAF8 TANC1 TAP1 TBC1D4 TBCC TBCEL TBR1 TBX19 TCEA1 TCF25 TCF4 TDRD15 TDRD6 TDRD9 TEAD3 TECTA TENM1 TENM3 TFAM TFE3 TFEB TFRC TG TGM2 THAP1 TIAL1 TIAM1 TIGD5 TINAG TJAP1 TLE4 TLK2 TLL1 TLN2 TMC1 TMCC2 TMEM101 TMEM120A TMEM129 TMEM131L TMEM151B TMEM182 TMEM209 TMEM232 TMEM247 TMEM54 TMEM59 TMEM63B TMEM63C TMEM74 TMEM81 TMPRSS11A TNIK TNKS2 TNN TNNT2 TNRC6A TNRC6B TNS3 TNXB TOMM6 TP53INP1 TPH2 TPK1 TPST2 TRANK1 TRAPPC9 TREM1 TREM2 TREML2 TRERF1 TRHDE TRHR TRIM58 TRIM77 TRIM9 TRIO TRPC1 TRPC6 TRPM3 TRPM6 TRPS1 TRRAP TSHB TSPAN2 TSPEAR TSPYL2 TSPYL5 TTBK1 TTC28 TTC3 TTLL5 TTLL9 TTN TUBGCP2 TUBGCP4 TUBGCP5 TUT4 TXNDC16 UBA6 UBAP1L UBASH3A UBASH3B UBE2E2 UBE2E3 UBE4B UBIAD1 UBR1 UBR2 UBR4 UBR5 UFM1 UGCG UGGT2 UGT1A6 UIMC1 ULK4 UNC5C UNC5CL UNC79 UNC80 UQCRQ URB1 USP11 USP12 USP24 USP32 USP49 UTP20 UTRN VCL VDAC3 VEGFA VEZT VILL VIRMA VPS13A VPS13B VPS13D VPS41 VRK2 VWA8 WASF2 WASHC4 WASHC5 WASL WDFY2 WDFY3 WDFY4 WDR20 WDR35 WDR4 WDR43 WDR48 WDR59 WIPF1 WNK3 WNT2 WNT5A XPO5 XPO7 XPR1 XRN2 YAF2 YBEY YES1 YIPF3 ZBTB7A ZBTB7C ZC3H15 ZC3H4 ZC3H7A ZCCHC14 ZDHHC20 ZDHHC9 ZFAND4 ZFP36L2 ZFYVE28 ZMYM4 ZMYND8 ZNF106 ZNF142 ZNF185 ZNF235 ZNF318 ZNF414 ZNF771 ZNF827 ZZEF1

Column: 41467_2021_24836_MOESM7_ESM.xlsx-Pathway_genes-Unnamed_1
Caption: We observed numerous dog–human homologies, including significant mutation of the same residues (e.g., PIK3CA H10**4**)  Supplementary Data 4
Genes (194): ACVR1B ACVR2A AKT1 AKT2 AKT3 ALK ARAF ARRDC1 ATM AXIN1 AXIN2 BRAF CBL CCND1 CCND2 CCND3 CCNE1 CDK2 CDK4 CDK6 CDKN1A CDKN1B CDKN2A CDKN2C CNTN6 CRB1 CRB2 CREBBP CSNK1D CSNK1E CTNNB1 CUL1 CUL3 DCHS1 DCHS2 DKK1 DKK2 DKK3 DKK4 DNER E2F3 EGFR EP300 ERBB2 ERBB3 ERBB4 ERRFI1 FAT1 FAT2 FAT3 FAT4 FBXW7 FGFR1 FGFR2 FGFR3 FGFR4 FLT3 FZD1 FZD10 FZD2 FZD3 FZD4 FZD5 FZD6 FZD7 FZD8 FZD9 GSK3B HRAS IGF1R INPP4B JAG2 JAK2 KAT2B KDM5A KEAP1 KIT KRAS LATS1 LATS2 LRP5 LRP6 MAML3 MAP2K1 MAP2K2 MAPK1 MAX MDM2 MDM4 MET MGA MLX MLXIP MLXIPL MNT MOB1A MOB1B MTOR MXD1 MXD3 MXD4 MXI1 MYC MYCL NCOR1 NCOR2 NF1 NF2 NFE2L2 NOTCH1 NOTCH2 NOTCH3 NOTCH4 NRAS NTRK1 NTRK2 NTRK3 PDGFRA PIK3CA PIK3CB PIK3R1 PIK3R2 PPP2R1A PRKG1 PSEN2 PTEN PTPN11 PTPN14 RAC1 RAF1 RASA1 RB1 RET RHEB RICTOR RIT1 RNF43 ROS1 RPS6KA3 RPTOR SAV1 SFRP1 SFRP2 SFRP4 SFRP5 SMAD2 SMAD3 SMAD4 SOS1 STK11 STK3 STK4 TAOK1 TAOK2 TAOK3 TCF7 TCF7L1 TCF7L2 TEAD2 TGFB1 TGFB2 TGFB3 TGFBR1 TGFBR2 TLE1 TLE2 TLE3 TLE4 TP53 TSC1 TSC2 WIF1 WNT1 WNT10A WNT10B WNT11 WNT16 WNT2 WNT2B WNT3 WNT3A WNT4 WNT5A WNT5B WNT6 WNT7A WNT7B WNT8A WNT8B WNT9A WNT9B WWC1 YAP1 ZNRF3

Column: 41467_2021_24836_MOESM9_ESM.xlsx-CDS_S1_associated_mutations-Somatic_mutations_associated_with_CDS_mutation_signature_S1
Caption: CDS regions with the WES dataset and named them S1–S3 (Fig. 8a; Supplementary Data **6**)  Supplementary Data 6
Genes (11): ABCD4 ADGRE2 BRPF1 CNKSR2 COL21A1 FAM184B GNB5 KNOP1 MANBA TMPRSS5 ZNF792
